Paper: PMC13696178
Gene lists read by software from the paper's tables and supplementary files (Rummagene). Names were converted to human gene symbols, whatever the organism studied; row order is not kept.

Column: mmc1.docx-2-Gene
Genes (12): GAPDH, MMP9, COL3A1, HIF1A, RPL19, VEGFA, BCL2, BAX, MMP2, CASP3, COL1A1, TGFB1
